Paper: PMC5356840
Gene lists read by software from the paper's tables and supplementary files (Rummagene). Names were converted to human gene symbols, whatever the organism studied; row order is not kept.

Column: oncotarget-08-2771-s002.xlsx-Sheet1-Unnamed_3
Genes (167): GALNT13 SNTG1 HCN1 SOX2 CNGB3 AKR1B10 NAV3 ARID1A SLC26A3 COL25A1 HGF KDM5A CD5L MYC UGT1A1 MTOR RET KMT2C CDK4 ACER2 UNC5D CNTN5 SLC5A1 JAK1 GATA3 KIT NOTCH2 OR4C6 PDE4DIP ERBB3 PPP2R1A EIF3E MET CYP2C19 TRPC5 IL1RAPL1 RYR2 BRAF STK11 OBP2A CHEK2 TP53 ROS1 KRAS TIMD4 TNN FGFR1 EXOC5 GKN2 LRRC7 CBL SORCS3 SETD2 DPYD KRTAP5-5 TPTE HRAS PRSS1 BRCA1 PDE1C IDH2 SCN7A CCND1 NTRK1 FBN2 TGFBR2 CDH18 FAM135B RNF43 SAGE1 SLC4A10 ATP10B ERBB2 POM121L12 MRPL1 CSMD1 CTNNA2 PRKDC BTRC TRIM58 NTM FLT3 EYA4 CSMD3 LRP1B DPP10 FGF3 SI POLDIP2 NRXN1 CNTNAP5 NLRP4 GRIA3 NOTCH4 GFRAL THSD7A NFE2L2 EPB41L4B DHX9 PSG5 SPOP MSH6 OR5L2 TMEM132D APC CACNA1E IDH1 U2AF1 KLHL1 MDGA2 ADAMTS16 EGFR ASTN1 ADAMTS12 RAD50 PTEN F9 CYP3A4 PYHIN1 CYP2D6 COL5A2 ANKRD30A REG1B PSG2 LRRC2 FGFR3 COL19A1 RB1 OR2T4 LTBP1 SPTA1 AKT1 COASY VPS13A CDK6 POTEG PIK3CA POLR3B AMOT TERT TRIML1 NOTCH1 ALK MAP2K1 KEAP1 FGF19 BRCA2 OCA2 SMAD4 TNR CHEK1 AK5 SLC6A5 BRINP3 CNOT4 OR4A15 CTNNB1 PIK3R1 MYH2 CDKN2A ADAMTS20 FGF4 NRAS TBX15 OR6F1 ITM2A GUCY1A1
